Paper: PMC12166579 (part 1 of 3)
Gene lists read by software from the paper's tables and supplementary files (Rummagene). Names were converted to human gene symbols, whatever the organism studied; row order is not kept.

Column: 12935_2025_3843_MOESM1_ESM.xlsx-Differentially_Methlation-symbol; 12935_2025_3843_MOESM3_ESM.xlsx-Differentially_Methlation-symbol
Genes (223): CCNL1, PUS10, MTF2, CRYAB, CYP27A1, ADNP2, MAP4K4, ZNF791, FNIP2, TNKS2, PDZK1, ERCC1, SYNJ2, WDR74, ZNF592, ZFYVE1, CHD2, SERPINB9, DUSP10, BRWD1, EPHA2, TESK2, SF1, SPRY2, ARL5B, MAPRE1, SLC12A6, AFF1, JAK2, CCL2, TRIB1, TSLP, ARID4A, NFKBIA, TFPI2, MALT1, DDR2, ZBTB10, UBR2, ARNT, DBP, SLC4A7, ZNF669, MED15, CTDSPL2, JMJD1C, DCBLD1, FNBP4, RHOU, PGAP1, ITPKC, ARID5A, VPS37B, HORMAD2, MPHOSPH10, YY1AP1, PLK2, PPFIBP2, STARD7, SLC20A2, PFKFB3, KIAA1217, ILF3, RALGPS2, ARHGAP42, TMEM140, PNP, PLEKHA5, POLR3A, ANXA9, TMEM88, PLEKHB2, HNRNPA0, TRAF4, NOAZFP, STK40, CCDC6, KLHL21, PSMD12, MED26, USP12, RBMS1, ARRDC3, NKRF, ZNF608, IER2, SMG1, GATAD2B, C9orf72, RNF126, ZSWIM6, ARHGAP29, ZNF155, CHERP, PTPN1, SLC19A2, ZMYM2, HSPA6, SBF2, KLHL20, TCEA2, GLRX5, MAMLD1, RNF217, FAM131A, TST, DGKD, RIOK3, HMGA1, RIGI, IL36R, MARK3, AEBP2, MPST, GABPB1, HMGCL, BRD4, INO80D, FOXK1, PLEKHG3, MBIP, CX3CL1, HYCC2, GNL2, ANKRD13C, SENP6, PICALM, ZDHHC18, PHC3, RAPGEF4, ZNF554, CCNH, MAST4, TBC1D8, RNF138, FOXP1, ELOVL5, BRAF, NR3C1, PHF3, CLCF1, HERC5, KDM6B, SGMS2, ANKLE2, ORMDL3, TAF1D, NCAPH2, GLUL, BAMBI, SLC20A1, AQP7, LRCH1, DYRK3, ELL, UGP2, SETBP1, TET2, WDR36, TCERG1, AURKC, ELP2, RBM25, DNAJA4, CLPX, LRRC31, TP53INP2, RNF4, BNIP2, FGD4, WDR43, LRRFIP2, MAP3K14, DOT1L, IER5, ARHGAP21, ZNF136, RASA3, FERMT2, PPP3CA, PRNP, LMO7, REV1, SFXN1, MAT2B, RCE1, SMURF1, INHBA, ABLIM1, NKX3-1, MBTD1, GRB7, ZNF165, LIF, MDM2, PXN, RNF149, USP2, LONRF1, SOX7, SPAG9, OGDHL, PGLYRP2, ZNF644, FMR1, DNAJB1, NET1, ARID3B, KLKB1, OSBPL6, ABCA8, RASL11A, SESN2, RICTOR, ZBTB44, NOP58, ECH1, ZZZ3, ZNF516, MAFK, BTG3, DNTTIP2, SMURF2

Column: 12935_2025_3843_MOESM1_ESM.xlsx-Differentially_mRNA-Symbol; 12935_2025_3843_MOESM3_ESM.xlsx-Differentially_mRNA-Symbol
Genes (276): WDR43, ABHD17B, GRB7, TCERG1, KLKB1, TRAF4, CCNL1, MORC3, TM4SF1, ZNF548, POLR3C, FAM133B, ABL1, CHERP, CYP27A1, CHD6, SCML1, ZNF622, MED26, ANKLE2, ELF2, NAA25, DUSP10, SMG1, LEMD3, TMEM88, SUN1, MLKL, U2AF1, GPCPD1, PHF13, RASL11A, POLR3A, MYC, STARD7, FNIP2, TFPI2, FOXK1, WDR48, ARNT, NKRF, TEAD1, PLEKHG3, ZNF592, PHF3, NKX3-1, DNAJB1, SFXN1, ZMYM2, MALT1, CLPX, RNF149, TNKS2, BRF1, NCAPH2, ZNF554, SPHK1, PLEKHA5, DOT1L, SFSWAP, AEBP2, DIAPH2, EPHX2, RNF4, ICOSLG, ZNF791, RIPK4, TAF1D, GABPB1, NUP153, USP36, NET1, ZNF136, CREBRF, PAWR, GATAD2B, SRF, INHBA, RCE1, RTTN, CHDH, CNOT2, PPRC1, ZFYVE1, ZNF33A, WDR74, RBM25, EPHA2, ANKRD16, ADNP2, PSMD12, DGKD, RICTOR, MAP2K3, SLC20A1, CHD7, DNAJA4, ZBTB37, IWS1, KLHL21, PLK3, MED15, PXN, HMGCL, ZNF608, NSUN2, DYRK3, OGDHL, ZNF669, YY1AP1, SPRY2, SDC4, ELOVL5, STAT5A, PICALM, FGD4, SLC4A7, ACVR1, MPST, BRWD1, RNF217, LRRFIP2, INO80D, CCDC6, DDX46, ZNF165, VPS37B, GLUL, HNRNPDL, RREB1, FOXJ3, WDR36, EID3, PDZK1, PGAP1, TRIB1, ZNF516, GNAI1, NR1D2, PTPN1, STARD13, HNRNPA0, EML4, KMT2E, FMR1, ELP2, FOXP1, BAG3, SF1, CCNH, ZBTB44, UGP2, ARHGAP21, SRSF11, ARHGAP42, HSPA6, SMURF1, ARID3B, BRD4, MAPK8, FOXK2, ZNF644, TEX10, RALGPS2, ANKRD13C, DCBLD1, MAP3K13, SGMS2, TSPYL2, CHD2, ZZZ3, MET, ARHGAP26, RIPK2, SBF2, MX2, CRYAB, KLHL20, TCEA2, FAH, STAT5B, WDR59, KLF6, JUN, FAM131A, SMURF2, ZDHHC18, MED13, ELL, NOAZFP, KMT2A, UBR2, TBC1D8, MARK3, SLC12A6, TP53INP2, GAB2, MAT2B, IER2, RHOU, PLEKHB2, MAFF, RIGI, ZFAND2A, NOM1, MAMLD1, CCL2, TSLP, MBTD1, REV1, PPP3R1, PGLYRP2, RIOK3, AGO2, SYNJ2, MTF2, MDM2, MAP3K14, CTDSPL2, PPP1R15A, HGS, LONRF1, NOP58, EOGT, ANXA9, NFIB, SESN2, MAPRE1, SPAG9, CAPRIN2, AQP7, SENP6, ERCC1, SCAF8, WEE1, CORO1C, PHC3, LCOR, SNIP1, ATXN7, SERPINB9, ZNF155, DNTTIP2, ABCA8, GNL2, NUFIP1, HMGA1, USP3, GLRX5, CLCF1, AP1M1, HERC5, ITPKC, ILF3, IER5, TGS1, FNBP4, CEP95, ARID4B, FERMT2, BAMBI, MPHOSPH10, DBP, CREBZF, PRNP, RBM17, BTG3, ABLIM1, BRAF, SMAD4, RNF126, SDE2, MAP4K4, EBLN2, SRSF5, KDM6B

Column: 12935_2025_3843_MOESM1_ESM.xlsx-Differentially_CNV-GISTIC2_Focaldata_t_test_Tumor_vs_Normal; 12935_2025_3843_MOESM3_ESM.xlsx-Differentially_CNV-GISTIC2_Focaldata_t_test_Tumor_vs_Normal
Genes (269): BAG3, AGO2, IER5, GCLM, MAFK, NOP58, TNKS2, RAPGEF4, AQP7, CNOT2, CHD7, PLEKHB2, KMT2E, BRAF, NAA25, SF1, SLC20A1, SRSF11, TBC1D8, LEMD3, ARID4B, KIAA1217, JAK2, ZDHHC18, YY1AP1, GLRX5, ZNF592, NSUN2, SDE2, ZNF654, SRSF5, USP2, UGP2, HBEGF, FGD4, SLC20A2, SRF, RREB1, PNP, PHC3, TESK2, ANKRD13C, ZNF669, ZBTB44, LRRFIP2, FAH, MARK3, OSBPL6, NR1D2, KLHL20, STK40, ARRDC3, CLCF1, ZFYVE1, CAPRIN2, CREBZF, RBM25, ARID3B, SCAF8, IWS1, ARHGAP42, FAM131A, GAB2, RALGPS2, TASOR2, DGKD, CHD2, RIPK2, RNF4, RNF149, CYP27A1, NR3C1, ZBTB10, ANKLE2, IL18RAP, NOAZFP, UBR2, FOXK1, PGAP1, DNMBP, DUSP10, RBMS1, ZNF622, PHF13, VPS37B, CCNH, SPRY2, CORO1C, ABLIM1, JMJD1C, DDR2, CEMIP2, TMEM131L, MAPK8, RCE1, LONRF1, PICALM, ZNF608, MPHOSPH10, DCBLD1, JUN, INO80D, FOXP1, PLK2, DDX46, ZBTB37, WDR48, ARNT, HSPA6, RHOU, MAP4K4, GABPB1, PHF3, SLC12A6, FNIP2, SEMA5A, ARL5B, REV1, POLR3C, LRRC31, RBM17, PDE8A, NUFIP1, IL36R, TCERG1, INHBA, ANXA9, OGDHL, FARP2, RASL11A, RIGI, AP1AR, MTF2, TUT7, ARID5A, WDR74, ACVR1, EBLN2, WEE1, TM4SF1, FERMT2, SLC19A2, GNL2, AFF1, RNF217, ZNF644, SENP6, TSLP, CX3CL1, TEAD1, SGMS2, LMO7, HNRNPA0, ZFAND2A, FAM133B, PXN, TET2, NET1, SMURF1, SNIP1, ARHGAP21, MBIP, APOM, GATAD2B, SESN2, BRF1, PLEKHG3, PLEKHA5, SMG1, SFXN1, CCNL1, ARHGAP29, TEX10, ZNF165, PPFIBP2, FNBP4, PPP3CA, MAGI3, LCOR, WDR43, SYNJ2, TENT5A, NFKBIA, BNIP2, KLHL21, TRIB1, CRYAB, MET, TGS1, CCDC6, RICTOR, HNMT, CTDSPL2, SBF2, GNAI1, EPHA2, SUN1, AEBP2, GLUL, DYRK3, SINHCAF, PFKFB3, NKX3-1, TLE4, ANKRD16, USP12, ELF2, ZNF33A, LRCH1, ZZZ3, CTPS1, HERC5, SERPINB9, PLK3, CNOT6L, KMT2A, PPRC1, MAP3K13, TAF1D, CHDH, RASA3, PER2, FOXJ3, NFIB, STARD13, HMGCL, ARID4A, ZSWIM6, DNAJA4, TMEM140, PPP3R1, PUS10, ABL1, ABHD17B, WDR36, POLR3A, KLKB1, EPHX2, NUP153, HNRNPDL, HMGA1, ATXN7, KLF6, MAST4, HYCC2, ARHGAP26, EML4, CLPX, MYC, PAWR, SFSWAP, USP3, DNTTIP2, STARD7, EOGT, SOX7, CREBRF, NOM1, PDZK1, C9orf72, BAMBI, ELOVL5, EID3, ZMYM2, MDM2, GCLC, MAT2B, TFPI2, SLC4A7

Column: 12935_2025_3843_MOESM1_ESM.xlsx-enrichmentMap_pathways-MBOAT2; 12935_2025_3843_MOESM3_ESM.xlsx-enrichmentMap_pathways-MBOAT2
Genes (30): NT5C2, CCL26, GLUD2, F2R, TRIP6, STAT3, CDC16, CASP10, GRM5, AACS, CASP9, CA5A, PAX8, SOS2, AOX1, AFDN, TFDP1, TSC2, UNC5B, HRAS, AMD1, EFTUD2, SUV39H2, GAL3ST1, MNAT1, CXCL10, JUN, E2F1, POLR2G, EPHX2

Column: 12935_2025_3843_MOESM1_ESM.xlsx-enrichmentMap_pathways-GPAM; 12935_2025_3843_MOESM3_ESM.xlsx-enrichmentMap_pathways-GPAM
Genes (38): XDH, CHUK, SORBS1, LSM5, CD80, CA5B, IGF1, SGPP2, ALDH1B1, CASP8, NOG, EPN3, TNF, POLE4, ZAP70, SOS2, RAF1, POLR2G, CASP9, LRP5, STAT3, PLCB2, HLA-DOA, SRM, AASDHPPT, MEF2C, CDC7, POLR2H, JAM3, NT5C2, STAT4, GFPT2, E2F1, TNFSF13, HRAS, PLXNB2, FRS2, PDHB

Column: 12935_2025_3843_MOESM1_ESM.xlsx-enrichmentMap_pathways-LIPG; 12935_2025_3843_MOESM3_ESM.xlsx-enrichmentMap_pathways-LIPG
Genes (42): LRP6, ELK4, ADCY8, CAT, CCDC6, IQSEC1, CALM2, CXCL10, CD86, SF3A1, CA6, CASP8, GLB1, POLR2H, TFG, FGF9, CHUK, ATP6V1G1, ADI1, PTPN11, ERCC4, CDC45, RAF1, RPS6KA6, IFNA5, PAK3, E2F1, POLR2E, BAAT, WAS, MALT1, ALDH1B1, ACADS, PRKCB, HGF, STAT3, STAT1, AGXT2, DLST, PPP3R2, HLA-DOB, TNF

Column: 12935_2025_3843_MOESM1_ESM.xlsx-enrichmentMap_pathways-DGKZ; 12935_2025_3843_MOESM3_ESM.xlsx-enrichmentMap_pathways-DGKZ
Genes (41): IQSEC3, ACADS, POLR2E, ALDH1B1, POLE3, HNRNPA1L2, CASP7, CALM1, CPS1, GDF7, CA12, CD28, PPP3CC, IFNA4, MTOR, SNAI2, GALC, CHUK, POLR2F, TFG, ENPP3, AHCY, HGF, CALM2, STAT1, PTPN11, BIRC5, ZBTB16, TAB3, RAF1, PPP3R2, GADD45B, MVK, EGFR, CCL3L1, ELK1, STAT2, PPARGC1A, PRKCB, ACADSB, PRKCA

Column: 12935_2025_3843_MOESM1_ESM.xlsx-enrichmentMap_pathways-DGKE; 12935_2025_3843_MOESM3_ESM.xlsx-enrichmentMap_pathways-DGKE
Genes (43): CHUK, TLR9, ABAT, APC2, PRKCB, ERCC3, GRK3, AASDH, PPP3CC, CDKN2A, DBF4, PDPK1, POLR1C, IFNA2, PDHA1, CXCL1, POLR2E, STAT1, CCL3L1, IGF1R, INHBB, TNFSF12, RAF1, PTPN11, PLCB1, SFRP2, EIF4B, TRIM25, HGF, FGF8, JUND, DNMT1, CAT, PIAS3, SGMS2, CA7, PPP3R1, POLR2F, NPY, GLS2, SF3B2, PPP3R2, NCOA4

Column: 12935_2025_3843_MOESM1_ESM.xlsx-enrichmentMap_pathways-DGKD; 12935_2025_3843_MOESM3_ESM.xlsx-enrichmentMap_pathways-DGKD
Genes (43): ALDH2, CCL3, SFRP1, ANAPC1, PPP3CC, POLR2I, SHC1, POLR1D, POLR2F, RIPK2, ARHGEF6, IGF1, TNFRSF8, TYK2, CXCL1, GBA1, RAF1, PRKAR2B, PAK4, HGF, KRAS, CCL2, BTC, FGF7, PPP3R1, EIF4E, MALT1, GLUD2, ELK1, RPS6KA6, RHOA, BIRC5, GRK2, PPP3R2, NUDT19, ERCC6, GADD45B, INHBC, PRPF19, ABAT, RARA, SDS, TNF

Column: 12935_2025_3843_MOESM1_ESM.xlsx-enrichmentMap_pathways-DGKH; 12935_2025_3843_MOESM3_ESM.xlsx-enrichmentMap_pathways-DGKH
Genes (44): NGEF, ERCC5, PPP3CC, COMP, ADSS2, TRDMT1, CREB3L4, TNF, EIF4EBP1, CA2, MYD88, PRKCB, STAT1, PAK2, FN1, PPP3R1, MAP2K4, SNRNP27, IL21R, ADRB3, LEF1, ALS2, GNB4, POLR2J, ACAT2, SHC1, EGF, CREBBP, CARD11, PMVK, ACADM, SPHK2, ENPP1, TNFSF10, BAD, TP73, SLC2A4, CCL5, PML, IFNA5, PDHA2, MAP3K20, IGF1, CTNNB1

Column: 12935_2025_3843_MOESM1_ESM.xlsx-enrichmentMap_pathways-MBOAT1; 12935_2025_3843_MOESM3_ESM.xlsx-enrichmentMap_pathways-MBOAT1
Genes (46): ACAT2, SLC2A1, TNFSF10, MSH6, INHBA, PEX16, SH2D2A, CD36, BAD, PPP3R2, CCL5, ADRB2, CCL2, PLOD2, CCL3, CDKN1A, MTOR, CREBBP, JUP, POLR3D, CPS1, POLE3, RAD51, MDM2, ALDH2, DNMT3A, PRKCA, NEU2, BIRC3, PLCB3, PPP3R1, MAP3K5, XDH, ADSL, LEF1, HNRNPA3, FGF6, SEMA4C, CCL4, GTF2H5, ITGAM, RICTOR, VANGL1, STMN1, IFNA4, CTBP2

Column: 12935_2025_3843_MOESM1_ESM.xlsx-enrichmentMap_pathways-GK; 12935_2025_3843_MOESM3_ESM.xlsx-enrichmentMap_pathways-GK
Genes (47): RRAS2, TYMS, INS, MAP2K4, SOCS5, CCS, PPP3CC, ITGA4, SEMA4A, PRKCA, CREB3L1, ABL1, HAO2, TNFSF8, POLD4, CCL2, GRK3, HSD17B10, PLPP3, PLOD1, CCND1, BIRC3, LSM6, ACTN4, NOD1, PLA2G3, PAK4, CTBP1, POLR2I, DNMT3B, CA3, PPP3R1, THBS4, EPN2, IFNA2, ELK1, BAD, FGF5, IFNA1, RPS6KA5, MTOR, POLR1D, SLC2A1, GLUD1, IGF1, ACAT2, TYMP

Column: 12935_2025_3843_MOESM1_ESM.xlsx-enrichmentMap_pathways-DGAT2; 12935_2025_3843_MOESM3_ESM.xlsx-enrichmentMap_pathways-DGAT2
Genes (42): ICOS, PPP3R1, NRG1, GLS, TMLHE, ACAT1, XIAP, PDGFD, CREBBP, VEGFA, TXNRD1, RIPK1, CCL4, LDHC, CALM1, SMC1B, ATG12, RHOA, MAPK9, FAR2, NEU1, IL23A, GRK2, PGF, FZD1, SPHK1, MTOR, ERCC2, USP39, MAP2K2, PTPN6, MAP3K5, ADAM17, CA4, POLR3K, BRAF, POLR2J, PLXNC1, MYD88, TNFSF9, STAMBP, CEBPA

Column: 12935_2025_3843_MOESM1_ESM.xlsx-enrichmentMap_pathways-GK2; 12935_2025_3843_MOESM3_ESM.xlsx-enrichmentMap_pathways-GK2
Genes (45): CREBBP, POLR3GL, TBKBP1, GLS2, MAP3K1, LEF1, PLCB4, EHMT2, ADIPOR2, POLR3K, RFC4, FCGR2C, CTF1, VAV1, TCF7L1, DDX42, POLE3, FZD4, ULK1, ACER2, BRAF, CCL5, IGF1R, ASL, ATP6V0A1, BAD, OXCT1, IL4I1, ELOC, TOMM40L, PRDX5, PPP3R2, PTPN6, LBP, MAPK10, ADRB1, CCL3, ACTN1, MAPK9, ARAF, NKX3-1, PML, PAK2, ROCK1, NME6

Column: 12935_2025_3843_MOESM1_ESM.xlsx-enrichmentMap_pathways-GLA; 12935_2025_3843_MOESM3_ESM.xlsx-enrichmentMap_pathways-GLA
Genes (47): RPS6KA6, NOD1, FCGR1A, TNFSF14, APC2, GLUL, NCBP1, CETN2, RHEB, POLR1B, HMGCL, IGF1R, SMS, PPP3CC, ROCK1, PRKCG, EIF4EBP1, RAC2, HADH, UGCG, PRKAG2, AIM2, IL4I1, IKBKB, CCL4, MECOM, ATP6V1G2, JUP, GADD45G, ABLIM3, MAP3K3, INPP5D, FGF3, ACAA2, BRAF, MTOR, ACAT1, FADD, RIPK1, VEGFC, MAPK10, ELOB, ADSS2, POLR1D, GRIN1, SNAI1, STAM

Column: 12935_2025_3843_MOESM1_ESM.xlsx-enrichmentMap_pathways-ALDH7A1; 12935_2025_3843_MOESM3_ESM.xlsx-enrichmentMap_pathways-ALDH7A1
Genes (46): TLR6, MAP2K1, CARD6, PPP3R1, IL4I1, PTK2, PNPT1, LDHB, RAC3, SIKE1, ACSL6, RFC5, IL21R, POLR2K, MAP3K4, HLA-DMB, KMT5A, DEGS2, BAD, VEGFB, FGF4, GRIN2A, PAK4, PRPS2, GPT, PPP3R2, JMJD7-PLA2G4B, PGF, MAP3K8, ID1, SPRY4, ATM, HHIP, CA8, ERBB2, ATP6V0B, CLTCL1, IKBKB, DAPP1, BDH1, PHYH, BRAF, FZD6, GSTP1, CX3CR1, SF3B1

Column: 12935_2025_3843_MOESM1_ESM.xlsx-enrichmentMap_pathways-AGK; 12935_2025_3843_MOESM3_ESM.xlsx-enrichmentMap_pathways-AGK
Genes (44): ADSL, MAGOH, BRAF, ENOPH1, MAP2K4, MAPK11, RPA1, RAC2, HLA-DMA, ATP6V1G3, POLR2K, PGF, ID2, GFPT1, CCL13, MAP2K2, PLA2G6, WASF2, IFNA17, ABL1, RXRB, ROBO1, FGF1, DDO, HADHA, POLR2J2, ARSA, HIF1A, CCL5, IKBKB, IL22, CREB3, PIM2, IGF1R, MYD88, HADH, IFNA1, ATR, GRM1, CA14, HGS, FZD7, POMC, MAP3K7

Column: 12935_2025_3843_MOESM1_ESM.xlsx-enrichmentMap_pathways-TKFC; 12935_2025_3843_MOESM3_ESM.xlsx-enrichmentMap_pathways-TKFC
Genes (45): RXRG, MAP2K2, GRIN2B, GLUD1, PPP3CC, PTPN6, CDC40, PDPK1, RIPK1, RAC2, BRCA2, JAK1, CCL4, CREBBP, MAP3K8, FGF2, AKT1, ACSM1, VPS37C, TGFA, SLIT2, CXCR2, BHMT, MLH1, GPT2, NME6, MAPK9, ANAPC7, FADD, EIF4EBP1, CASP1, DHODH, SENP2, RAD23B, MCEE, CXCL8, MDM2, POLR2L, FZD1, SETMAR, CCL11, SPHK1, ACSL6, RPS6KB1, LY96

Column: 12935_2025_3843_MOESM1_ESM.xlsx-enrichmentMap_pathways-AGPAT3; 12935_2025_3843_MOESM3_ESM.xlsx-enrichmentMap_pathways-AGPAT3
Genes (46): HADHB, SOD1, RB1, AKT2, BRAF, FZD4, RXRA, MAPK10, BAD, OGDH, POLD3, RAC3, MVB12B, POLR1D, RBX1, RBL2, RPS6KB2, IRAK4, PPP3R1, FZD8, ROBO2, CCL13, HMGCL, SGPL1, IFNA21, CXCL8, AKT1, RPTOR, GOT2, DDO, CCND1, SHC4, MAP2K1, CFLAR, PTPRJ, MAP3K8, ATP6AP1, SF3B3, FGF21, TGFA, CA9, CCL8, AGPS, LEF1, POLR3H, PTK2

Column: 12935_2025_3843_MOESM1_ESM.xlsx-enrichmentMap_pathways-AWAT2; 12935_2025_3843_MOESM3_ESM.xlsx-enrichmentMap_pathways-AWAT2
Genes (46): GRIN2C, POLR2L, PLXNA1, PLA2G2E, POLR1E, ADSS1, MAP2K1, DBT, BRAF, SRSF9, PRKCQ, ERBB2, CCL7, PNPT1, IL12B, DDB2, IFNA6, PRKCG, ABL1, CA1, PPARG, PIP4K2B, CD19, RIPK1, AKT2, CDO1, CARD8, BAD, CREBBP, AKR1B10, AKT1, CUL1, ANAPC5, MAPK9, GSTP1, NRAS, SOD1, WASL, FLCN, HADHA, LEF1, NEU3, BAX, MAP3K7, CXCR1, IL17RB

Column: 12935_2025_3843_MOESM1_ESM.xlsx-enrichmentMap_pathways-AGPAT4; 12935_2025_3843_MOESM3_ESM.xlsx-enrichmentMap_pathways-AGPAT4
Genes (44): GLS, SMPD4, ACY3, BBOX1, PPP1R12A, IL12B, INS, RAC3, RPA3, TP53, NRG3, ARRB2, APIP, MMP2, CXCL8, CREBBP, JAK3, MAP2K1, RUFY1, FZD6, CCL7, NRAS, CCL3L3, BAD, PLA2G10, ACIN1, BID, MAPK11, RBL1, POLR2K, AKT2, SOD2, ECHS1, HADHA, NME1-NME2, ABL1, AKT1, AKT3, KIT, POLR2J3, CCL11, POLR3H, RXRB, PDGFRB

Column: 12935_2025_3843_MOESM1_ESM.xlsx-enrichmentMap_pathways-AKR1B1; 12935_2025_3843_MOESM3_ESM.xlsx-enrichmentMap_pathways-AKR1B1
Genes (48): ID4, CD14, ALDH9A1, MMP1, HIF1A, ROCK1, VAV1, SGMS1, MEFV, AKT2, CCL8, FZD9, VAV2, FZD7, MYC, GAD1, MPV17L, POLD3, MAP2K1, PDE11A, NOS3, F11R, PDGFRB, POLR1A, MAP2K2, RET, MAPK10, ALDH6A1, NCF4, PRKCG, FLT3, POLA2, MAPK9, RXRG, GOT1, AMT, PTPRF, CASP3, IFNA7, AASS, SMAP2, GRIN2D, RPS6KA2, IRAK4, PLXNA2, TXNL4A, JAK2, AKT3

Column: 12935_2025_3843_MOESM1_ESM.xlsx-enrichmentMap_pathways-PNLIPRP2; 12935_2025_3843_MOESM3_ESM.xlsx-enrichmentMap_pathways-PNLIPRP2
Genes (48): CDC14B, TCERG1, WASF1, UPRT, IFNA8, MAP2K2, ERBB4, CXCL8, RPS6KA3, GAD2, MAP2K3, CCL7, RPA2, AKT1, NCF2, HAL, NOS2, ERBB2, FZD8, NRAS, PTK2, AKT2, HLA-G, CD22, SPI1, PRICKLE1, SMAD3, IKBKB, MAPK11, POLR3C, CHP2, ECHS1, PLXNB3, GRIN1, LDHAL6B, ACER3, HMGCL, SHC4, BRAF, ARRB1, POLD3, BID, ISG15, AKT3, MAPK9, GAD1, SH2B1, CD14

Column: 12935_2025_3843_MOESM1_ESM.xlsx-enrichmentMap_pathways-PNLIPRP1; 12935_2025_3843_MOESM3_ESM.xlsx-enrichmentMap_pathways-PNLIPRP1
Genes (46): CTBP2, TPR, RPS6KB1, PRKAG3, MAPK11, SMC1A, NFKB1, GRIN2A, MAP2K2, MAP2K1, NRAS, CERK, ALDH9A1, GOT2, BRAF, MAPK9, MAP3K7, TNFRSF17, TAT, LEF1, STAT5B, ALDH3A2, FLT1, IVD, U2AF2, ASNS, PTGS2, POLR2L, BAX, CANT1, RPS6KA5, POLR2B, RAD23A, AKT3, CD72, PLXNB1, MAPK10, IKBKB, NFAT5, ARNT2, MAPK3, MAPK13, HAO1, RB1, CTSK, IFNA10

Column: 12935_2025_3843_MOESM1_ESM.xlsx-enrichmentMap_pathways-PNLIP; 12935_2025_3843_MOESM3_ESM.xlsx-enrichmentMap_pathways-PNLIP
Genes (48): ROCK1, CDC14A, TGFA, RXRA, JAK1, ALDH3A2, TNFSF11, DUSP16, NME4, MLST8, CA13, AXIN1, AGXT, AHCYL1, STAT5A, RBL2, BRAF, SEMA3G, GRIN2B, NFKB1, STAM, NFKBIB, MAPK3, PLA2G2A, HSD17B4, FGFR1, IKBKB, ACSM3, MDM2, NRAS, POLR3A, MAP3K1, RBM17, CXCL14, AK1, NOS1, IFNA13, FZD9, MAPK13, MAPK10, SMPD2, PTK2, AKT2, AKT1, AKT3, MAPK11, BCKDHB, PCNA

Column: 12935_2025_3843_MOESM1_ESM.xlsx-enrichmentMap_pathways-DGAT1; 12935_2025_3843_MOESM3_ESM.xlsx-enrichmentMap_pathways-DGAT1
Genes (48): MDM2, TCF7, NME1-NME2, SMAD4, TNFRSF1B, SPP1, RB1, RPA4, NFKBIB, CTH, ITGB1, RAPGEF1, IL23A, ACAD8, MAPK13, POLR3G, CTBP1, ENPP7, MSH6, VAV1, CD79A, NFKBIA, IFNA14, IQGAP1, MAPK11, CASP6, AKT1, GAD2, NME1, AKT3, KMT5B, GRB2, TPO, MTAP, CRAT, SKP1, ERBB2, GLUL, AKT2, BRAF, MAP2K2, RAC3, PRPF38B, AXIN2, BAX, CHP2, IL12A, MMP9

Column: 12935_2025_3843_MOESM1_ESM.xlsx-enrichmentMap_pathways-GLYCTK; 12935_2025_3843_MOESM3_ESM.xlsx-enrichmentMap_pathways-GLYCTK
Genes (45): AKT3, RPS6KB2, SUV39H1, PIKFYVE, THOC1, PLA2G4A, PAOX, AK2, RASGRP3, MAP2K1, NME2, NTRK1, IFNA16, WNT9B, NFKBIA, NFKBIE, NEFM, ERBIN, CTF1, NOS2, POLR3B, STAT5B, MAT2B, AKT2, NIT2, IL1A, TGFB2, RBL1, ERBB3, SMAD3, STAT6, ECHS1, DDB1, SEMA3F, CCL14, ACSM4, DEGS1, MAPK13, AKT1, ADIPOR1, IKBKE, IKBKB, RPS6KB1, PGF, GRIN2C

Column: 12935_2025_3843_MOESM1_ESM.xlsx-enrichmentMap_pathways-LPL; 12935_2025_3843_MOESM3_ESM.xlsx-enrichmentMap_pathways-LPL
Genes (43): CD81, MAP2K2, NRAS, BRAF, NODAL, SMAD3, WNT9A, AKT2, TSC1, NME3, ASH1L, CDK4, PLRG1, PIK3R5, MAP3K7, MAPK3, AKT3, POLR2A, SGPP1, TGFB1, LDHA, NFKB1, HMGCS2, PTGS2, IKBKB, CCL15, ALDH9A1, CTBP2, AKT1, GOT1, VPS37D, ATP6V1F, AK4, FGFR2, MAPK13, POLE2, GRIA2, PAK6, FLT1, ACOX2, NFKB2, POLR3C, MYC

Column: 12935_2025_3843_MOESM1_ESM.xlsx-enrichmentMap_pathways-ALDH1B1; 12935_2025_3843_MOESM3_ESM.xlsx-enrichmentMap_pathways-ALDH1B1
Genes (48): ERCC1, GRIN2D, SLC1A2, CR2, ALDH4A1, MAP3K7, TGFA, CASP5, IKBKE, NEU4, CASP3, NFKB1, IL24, PDPK1, ATP6V0A4, AKT2, MTR, CCDC12, SMAD3, PEX11G, TPM3, MAPK14, EHHADH, SETD1B, CTNNBIP1, PLA2G5, AKT3, ULK2, MAPK3, ARNT, CCL14, ALDH3A2, NFKBIA, IKBKB, POLR3C, SMAD4, FGFR1, CTBP1, GADD45A, SMAD1, PIP5K1A, POLR3F, TCF7, POLA2, MDM2, ROBO3, NFKBIE, IL1A

Column: 12935_2025_3843_MOESM1_ESM.xlsx-enrichmentMap_pathways-DGKQ; 12935_2025_3843_MOESM3_ESM.xlsx-enrichmentMap_pathways-DGKQ
Genes (44): POLR3G, SMAD4, WNT9B, PIK3R5, BRAF, CAB39, CDH1, GLA, PCCB, CHP2, STAG1, DAAM2, BEX3, ITPR3, TNFRSF1A, MAPK13, MAPK3, NEFH, NCK1, DOT1L, IKBKB, CANT1, AKT1, MAGOHB, FLT3, VPS28, FGF14, IFNA17, RPS6KB2, POLR2D, JAK1, POLD1, CUL2, CAD, SPRED1, HMGCS1, ACOX3, CASP3, MYC, AKT2, CBS, TCF7, RB1, STAT5A

Column: 12935_2025_3843_MOESM1_ESM.xlsx-enrichmentMap_pathways-ALDH2; 12935_2025_3843_MOESM3_ESM.xlsx-enrichmentMap_pathways-ALDH2
Genes (45): PIK3R5, MAPK1, MAPK12, RAC1, TBL1XR1, MAP2K1, JAK2, AKT2, FGF17, CACNA1C, POLD2, CHMP2B, MAT1A, PLK1, SMAD2, NFAT5, TKFC, TNFRSF1A, MAPK3, HIBCH, POLR3B, PTK2, SMAD4, CCL15, MDM2, TLR5, ALDH7A1, AMPD1, PLA2G12B, NSD2, ALDH5A1, POLR3F, NFATC4, ACTG1, GRIA1, GRB2, CTLA4, AMACR, CD79B, ATP6V0A2, HSPA8, NOD2, VEGFD, ACER1, POLR2C

Column: 12935_2025_3843_MOESM1_ESM.xlsx-enrichmentMap_pathways-DGKB; 12935_2025_3843_MOESM3_ESM.xlsx-enrichmentMap_pathways-DGKB
Genes (45): LSM7, RASSF1, MAPK14, MAP3K7, POLR3F, MAP2K7, MYC, NFKB1, FLT3LG, MAP2K1, PEX5, JAK3, EHHADH, IFNA21, MAPK1, STAT5B, ASS1, RBX1, MMP7, DLD, MVB12A, AHCYL2, VAV2, TCF7L2, MAPK3, INSR, AMPD3, WNT9A, MAP2K6, RB1, ALDH5A1, NUDT2, RELA, SEMA6D, ATP6V0D1, PLPP1, CAB39L, AKT3, LEPR, ITGB1, POLR1H, POLE, TIRAP, CSF2, FGF16

Column: 12935_2025_3843_MOESM1_ESM.xlsx-enrichmentMap_pathways-DGKG; 12935_2025_3843_MOESM3_ESM.xlsx-enrichmentMap_pathways-DGKG
Genes (43): HMGCS2, ETS1, MAPK3, TNFRSF1B, NFKBIA, ASAH1, IFNA6, IL13RA2, SHC4, PTGS2, CTH, STAG2, NFKB1, CREB1, BDH2, PIK3R5, CHERP, TP53, GRIA2, KDR, SMURF2, WASF3, FLT4, PRIM1, ABL1, MAPK14, RPS6, RFC1, OGDHL, CHP2, ASNS, ITGB2, AKT3, AMPD2, CASP1, FLNC, MLYCD, RHOD, CER1, TCF7L2, RAC1, PIP5K1B, KRAS

Column: 12935_2025_3843_MOESM1_ESM.xlsx-enrichmentMap_pathways-AKR1A1; 12935_2025_3843_MOESM3_ESM.xlsx-enrichmentMap_pathways-AKR1A1
Genes (44): SMURF1, SMAD2, OXCT2, TCF7, DOCK2, IL22, NFKBIB, PPAT, NME4, ACOT8, SETD1A, PLA2G4B, CTNNA1, PIAS1, FLNA, RAB11FIP1, CPT1B, CARD18, GRIA1, RAC1, SHC3, SOS1, MAT2A, CD4, EGLN2, MAPK1, EHHADH, PAK6, NRAS, PLPP2, IFNA7, CASP1, HIF1A, TGFB3, RFC3, MAP3K7, PRIM2, CR1, ATM, E2F3, LSM8, AKT1, MAPK12, NRG2

Column: 12935_2025_3843_MOESM1_ESM.xlsx-enrichmentMap_pathways-DGKA; 12935_2025_3843_MOESM3_ESM.xlsx-enrichmentMap_pathways-DGKA
Genes (43): MCM4, FGF10, LEP, CHP2, PQBP1, SMPD1, TRAF6, RELA, EGLN3, PTPRB, ENDOG, ACAP1, FGFR3, IL13RA1, RFC2, TNFAIP3, NFATC4, MYC, RPS6KA1, JAK2, VANGL2, AKT1, ACSM2A, CD27, ACAA1, ASPA, STAT5A, NME5, AKT2, PLXNA3, GCDH, MPST, MAPK3, KRAS, FLT3, RPS6KA2, MAPK1, NFKBIA, IFNA8, CASP3, EP300, HMGCS1, GUCY2D
